Gene lists read by software from the paper's tables and supplementary files (Rummagene). Names were converted to human gene symbols, whatever the organism studied; row order is not kept.

Genes (1659): LMAN1L PACSIN1 GARIN1B LSAMP CDH1 ARL6IP5 FAM53A CCDC85B ORC1 VNN1 TNFRSF19 JAM3 SLC6A15 DEPP1 ERG CDCA2 LRRC71 PREX1 SLAMF6 VMP1 TNFSF9 LOC101059915 HOXD3 IFI44L EPOP FN1 ADAM8 RIMBP2 RGPD3 DDIT4L CCDC180 APOE ANXA2R SPOCK3 MNMIP1 H3C8 CIB3 PTPRK MS4A3 FGD6 CCDC85A MSLN CYP2E1 ARX CELSR1 COBL ELOVL7 OLFML2A TSPAN2 ABCA13 TEAD1 CPNE4 TXN INHBC GLB1L2 TNFRSF8 IL1R2 DPYSL3 CYP1B1 CXXC4 SLC7A8 LDLR BHLHE22 PAX5 CCL4L2 RAB44 SHTN1 CRYBG1 CADPS EPHA3 NSD2 KCNK12 TLN2 NKAIN1 RIMS2 STX11 C1orf198 CNTNAP5 POTEG ARHGAP40 PRSS21 FZD4 GAS7 THSD7B SERPINB8 SLC35F1 ZNF30 GLIS3 ATP8B4 HHAT RIMS3 STC2 FGF18 PRAG1 TEK ZBP1 IGFBP3 SHMT1 SMO HPCAL1 ADGRA2 RHOU PROX1 PARVG AUTS2 TESC PYGB KRT5 TTLL7 MAGEC2 XDH STAT5B CLDN3 C1QA RHBDL3 SACK1B BDH2 SMIM23 SYNGR4 ZNF415 CEACAM8 VSTM4 MUC3A GDPD2 TYRP1 DYNLT4 TMEM52 AKR1E2 HADH NT5E TIMM13 PDCD4 C14orf39 LRRC75B LMTK1 FMNL3 RIPOR3 STARD8 PEG3 GLP1R APBB2 BCHE ABHD12 RAG2 GPRIN1 CD109 HMGB3 GPC5 LRIG1 TTLL10 CPA3 NAP1L3 TFEB ZBED3 ZNF853 MAL SAPCD2 KCTD1 ANKRD33B LGALS1 PLPP3 USP43 PRRX1 TKTL1 CLGN EVA1C SLC5A10 PPP4R4 FEZF2 ITGB8 KNDC1 CRYBB1 MROH8 PARD3B UBA52 WLS IL10 TNFSF12 ADAM23 ADRA2A MT1X EYA3 PLAAT1 CCNA2 NTSR1 HLA-DQA1 MS4A15 MEIS2 EBF1 PPM1E WDFY3 CLIP4 ITPKA INHBA TSPAN33 HSF2 CDKL2 B4GALT6 SPRY4 ASGR2 NCS1 CCNA1 CTH STOX2 STMN3 FBXO32 PPP1R21 CDCA4 HIF1A RAI14 PDIA4 FCER1A MCM4 AZGP1 ABCB1 ENPP2 SLC34A1 ATRNL1 CDH2 AEBP1 PTN SPRY2 CD4 SULT1A4 TBC1D16 MYO3B PCSK5 WNK3 NLRP6 KCNQ3 GHSR LILRA1 CCR5 OCRL SACK1H PLOD2 CNBD1 CLEC17A SLC35D4 TMEM132E RELL2 LRG1 SPOPL ADAMTS10 HIP1 GRM3 GNB4 SRRM5 TMEM52B OVOL2 MTMR11 GDPD3 GPAT2 MFHAS1 GRIN2B CHAD SEMA3E POTEH SWAP70 ADGRL3 EPPK1 P2RY2 BBX EGLN3 BLVRA PSD2 HLA-DQB1 PHACTR1 CST6 ZNF229 SAMD1 CCDC68 NR2F2 KIF26A PLEC GDPD4 NRP1 CRACDL F11 SPRED1 GFRA2 KLHDC8A PTGDR2 FRMPD2 H2AC20 FGF11 SIGLEC1 PLSCR4 LILRB2 PHLPP1 KHDRBS2 HMCN1 H2AJ BEST1 DUSP4 RPL35 PEAR1 CGN MYO10 NECTIN2 AMBP LCN2 DUX4 LILRB4 ADRA1D ARMH2 PTPN21 EPHB2 PLA2G2D MS4A4A C5orf58 ULBP1 CAPN14 PRG3 LAIR2 BPI MIB1 LRP5 CCL25 IRF8 CEP44 SCTR EFHD1 NEBL EPHA5 CD70 BNIPL BAIAP3 SUSD4 KCNQ5 CSGALNACT2 DCBLD1 HOXB7 CCDC184 EMP1 TMEM255A ICAM4 PKHD1 PEAK1 RHCG ANKRD63 PRKAA2 KIF5A IGSF11 DEPDC1B CAMK2N2 KIR2DL4 SLC28A1 PRR15 LRP12 PLAC1 IGSF9B HOXD8 ABHD3 PHACTR3 JHY BRINP1 BACE2 SPTB SPTA1 ARHGAP5 AKT3 MYOCD GPAT3 PRRT1 FGF12 HBB ARK2C WARS1 TAS2R60 FERMT1 SHANK3 ATP10B DNAH8 OSBPL3 IGF2BP1 GRIK4 CTLA4 PLPP1 DIP2C SDK1 KDM7A LPL GPR146 AQP9 POU3F2 ZNF730 COLEC11 ADGRV1 RBPMS HBA1 TNIP2 GPR183 GALNT17 MPO ATP10D IFITM10 DDX53 KCTD12 APBA2 DMXL2 PDGFC TMEM37 MEI4 BCL11B RSPO1 SMCO3 GAS1 EXOC3L4 RAP2B EGR3 TWIST1 MVB12B PDGFRA DOCK1 GLDC SYNDIG1 NALF2 PRKG1 ANPEP DAB2IP ARHGEF28 SMARCA1 ZNF682 ODC1 COL21A1 TOX2 NPSR1 VGF CA3 GRIK2 FAM174B RFTN1 LY86 ABCC4 ANG CRISP3 TEX29 CA1 CFAP53 ADM ROR2 MAPKAPK2 MMP14 FAM171B ITIH6 CATSPERZ SMAD7 USP54 STXBP6 ANKRD23 BEND4 MKX PCDHA3 STPG3 ASB16 YAP1 ARC NLGN1 C2CD4A ROBO3 SLC7A2 ZNF296 PLEKHF1 NKX3-2 AMELX CCND2 EPHB6 SFN SLC4A3 S100A12 MUC12 NUF2 FAM107B EEIG2 DLX4 PLPP4 GABRB2 NFIA FAM43A TCN1 NUDT11 HYAL1 GUCA1C SPACDR KCNH4 TRIM47 FHL3 FMN1 CLYBL PCDH20 MEIOSIN ARL4C MRGPRF DEGS2 PAX9 STON1 GABRA4 RGS16 CD200R1 LETM1 STMN1 CNTN5 CDHR2 PTPRR TEX14 PTPRC ZNF112 RPRM CST3 BAMBI NWD2 DSP REPIN1 RXFP4 RARG MYBL1 RGL1 CPE RTTN SULF1 GPATCH11 DHCR7 CD79A ESRRG MYO7A ERBB4 KLF6 TGFBR3 SLC7A11 DSE QPCT DDI1 TSHZ3 SESN2 SYCP3 HPGD SPARCL1 ZNF469 DEFA4 RASGEF1C LOC124900286 RLN1 GPT2 SH2D2A HDC MUC13 CLTCL1 NBPF4 KISS1R DAB2 TBC1D8 FBLL1 H2AC21 CLSTN2 CDK6 LAIR1 ZNF503 RBP1 GUCY2F ARHGAP10 KCNAB1 DLG2 SLC1A3 CCND1 NRIP1 NBPF14 CDON TLDC2 HMGA1 STEAP1B DAGLA TMEM156 UST FAM169A CD28 MAGEC1 CHRFAM7A ATP8A2 KREMEN2 PRAME HOXC4 DMRTC1B CD68 SLC29A2 MOXD1 KIAA1614 TNFSF8 WBP11 LIFR GIPC1 RRAGD KCNN2 HNF4G OTX2 GRAPL COL2A1 ME1 NEUROG3 SLC49A3 RNASET2 CD19 CLEC11A MAGI1 HS3ST5 JPH3 LONRF3 SEPTIN1 DHX9 ZP1 PCDHA11 PADI4 HAVCR2 TIMD4 BTLA RTL6 ADTRP MFAP2 GAGE2A DDC SH3BP5 PVALB LOX RAG1 STK32B FGFR3 GLCCI1 ATG9B PLSCR1 NPIPB15 BTBD3 TYMP HOXB3 GNAI1 ESAM STIL ZNF423 RUNDC3B COQ3 ANKRD31 GNG2 FAM171A1 RGS6 NTRK2 KLHL15 WHRN AHNAK NRG2 USH2A CD48 RRM2 LOC102723996 CFB FOXA1 TRIP13 TRIM31 HJURP HSPB6 SEMA5A FRMD4B PTAFR KLK1 LNP1 IL4R CCN1 SLC43A3 BST1 ZIC4 HEY2 TMEM151A SPATA12 PLCB4 RORB CUX2 NEUROD2 TREM2 FABP5 MGARP NUAK1 LRRC4C IRAK3 SH3BP4 GPC1 LGMN CFAP57 RYR2 ADAMTS15 ANGPT1 ARHGAP6 ATP5F1D MLF1 PCSK1 SPTLC3 DEK PRSS57 HRK METTL27 LPAR1 HIGD2A CDCA5 RHPN1 LOC124900467 TXNDC8 DOCK4 ITPRIPL2 EPHA10 IL24 STK32A MEX3B SLC22A3 FAM167B DQX1 TTLL13 ZNF467 SYK MAP1A CLIC6 ZMYND10 SLC5A9 SLCO4A1 KCNMB2 ARNT2 CD69 MLLT3 BIRC5 UCK2 CXCR3 SMAD3 SHANK2 AQP10 RFPL4B CFI ABCB4 BEX3 ST6GALNAC5 SCD TRIM58 HPCAL4 SLC26A3 PRTN3 LPAR5 NRP2 MGLL S100A9 SLC8A3 ROM1 DLX6 WSCD1 SCN11A GUCY1A2 GNAQ PTH2R CEBPB MEST PLEKHA7 GNA14 TRIO PCDHB7 RAPH1 VAV3 CDK20 CADM2 ZNF98 TEAD4 GRM5 BTBD19 FGD4 LRRC70 AHR TCTA ACTN2 SHROOM3 LOC124904542 NLGN4Y ENTPD2 ITGB2 CREG1 DTNA PRICKLE2 P3H3 PGR DSG2 RUNX2 SYPL2 ZBTB7C GADD45A NR2F1 ENG PPARGC1A ARHGEF10L HBA2 SIPA1L2 H4C13 TBX15 APOD RUSC2 CACHD1 MEGF10 EMILIN1 IFNG CD200 RAPGEF2 HGF MAPK4 FCN1 SEZ6L2 MAGEA9B PLCZ1 ADGRG6 ARSI CMTM7 FOXC1 C2CD4B DPF3 KCNS3 THY1 SDR42E2 TUBA1A NTNG1 H2AC6 MAP3K21 ANKRD39 SPACA4 MPP3 PPAN-P2RY11 ENAH NXN CCNE1 DIRAS2 COL3A1 A4GALT DNAJC12 GPR63 LRP2 SNTG2 SEMA3G KCNC3 PMAIP1 SLITRK5 OTOGL FAM177B PNMA6A AHCYL1 NECTIN3 TMEM200A SHROOM4 RIPOR2 CCDC182 ACKR3 NHERF2 MYF6 PCSK1N TIGD2 CYTL1 CD1D PDGFD CIMIP2A SULF2 SASH1 TRARG1 EPHA6 GLIS1 PYGO1 SMARCA2 SEPTIN5 SLA DNAAF3 CD3E SERPINI1 CD22 HASPIN CNTNAP2 CDT1 INAFM2 USP17L11 PNMA8A SLC16A14 MT1F ATP9A PRDM13 FZD8 SYNM PCDH19 NELL2 LRRN2 CD93 DNAH5 SLC10A5 SVEP1 RPS19 KIF2C NCAM1 PLXNB1 MYO1F FAT1 FRMPD4 RNF207 HBEGF FGF9 ME3 ELOVL6 PELO DENND6B MPP2 PRSS12 CCDC187 IL17D NXPH3 OR2W3 ADAMDEC1 CIP2A DNER EDA AZU1 RNASE6 SLC2A7 GDF7 TIMP4 CHD3 AQP8 FAT4 SPECC1 TGM1 CXADR TTBK1 C3AR1 IQGAP2 MYRFL SPON2 FBXO5 CAMK2B C16orf54 FNDC3B SH3RF3 ANXA3 SCGB1C1 DENND2B ZNF516 CD8A PLK4 GYG1 CCR1 METRNL TMEM119 PLAG1 STUM ADAMTSL1 ISL2 H2AC25 HSH2D SMIM3 CLEC4D SLC2A3 SEMA3D RLBP1 ACE ARTN SIRPD NT5DC2 CHST7 C5orf47 CCR7 TMOD1 POTEF RAI2 TIFAB CAV2 HEY1 LRRC18 PBK OSBP2 ABCC1 PARP15 CXCR4 PCDHAC1 ELFN1 EXO1 CDA MAP1B HK2 MYBPHL TENM1 CD9 ZBBX KBTBD8 AIG1 THEMIS2 HOXC10 EDN2 SGMS2 HMOX1 CTAG2 ADGRG3 DEFA1 MAML3 EPDR1 WNT9A TRPV3 SUGCT OBSL1 CDC42BPA PRRT1B HJV PLXDC2 P2RY1 BMPR2 PPP2R2C HS3ST1 KCNJ3 UBASH3B CARMIL3 GOLGA8S OGDHL CXCL9 CEACAM6 NOVA1 SIGLEC12 INPP4B SEMA3B LENEP BMP4 C2CD4C ADM5 DIRAS3 TSPAN7 RIMKLB SORT1 OR2T8 IL4 NAXD GPR65 RASSF4 PTGFRN TP73 C4orf50 RUNX1T1 KCTD3 ZBTB16 PMP22 PPP1R14A FCRLB ZNF521 MEIS1 NRG3 MAGI2 RHOH CYP26B1 ICAM5 ASXL3 KCND2 B3GNT7 CDYL2 CORO1C HBG2 SGCB ZMYND15 GATA2 ECE2 CTSL RAB19 TMCC2 CD300C SNX7 ENPP3 CEACAM4 ZNF723 HRNR SDC2 ERVMER34-1 PSD3 BATF SCUBE1 HHLA2 ADAMTS3 TENT5B P2RY11 DISP3 SORCS2 ASTL EPCAM PIK3R5 GPR101 CDH13 SYNE2 LILRA4 SERTAD4 KLF14 JAM2 XKR3 EFEMP1 DHRS3 GAL3ST3 TYR GLUD2 MLIP SMIM10L2B CAPNS2 TRIB3 EVL PRKD1 PAX2 SIT1 ELANE TMEM64 KCTD8 ZNF534 DPYD LCP2 CFAP99 OVCH1 BNIP5 ATP10A GPR25 SLC17A8 FSTL5 TBC1D2B AHNAK2 LAMP5 SPSB1 TRIM42 MAGEL2 ANKRD20A1 CRIM1 TGFB2 SOX8 MROH9 WFIKKN2 THSD1 VPREB3 GCNT1 EIF5A2 CYTH3 H4C15 ATP13A2 TYMS MROH2A NLRC5 KBTBD11 ENO2 DPEP1 HMGN5 ANTXR1 DKK1 IQSEC3 CTSG HES1 ADAMTSL2 DPEP3 CDH23 TLR4 PLS3 RNF150 TMEM200C TSPAN9 SLC12A7 KCNH1 BAIAP2L1 PVR ADCY10 TRERF1 BEND7 CKS2 FOXI1 CLEC2L ALOX5AP GIPC3 SMOC1 SPEG TP63 CSF2RB FOXB1 CATSPER1 SCML2 SH3GL2 CDC25C EDA2R VARS1 TMEM255B COMMD3 ARPC5L EFNA5 MEGF6 DCAF4L2 C21orf91 ARID3C CSPG5 CDCA8 MAN2A1 TDRD6 MACIR CAPN5 ADAMTS1 DSEL PTPRT JAKMIP1 ADCY1 PTPRQ CBX4 CACNA2D1 WNT3A FOXF2 PCYOX1L PBXIP1 SLC6A13 NEUROG2 SPAG4 LRRC25 MSH4 SIRPB1 ONECUT2 ALOX15 RPH3A SLIT2 MYBPC2 BCAT1 MFGE8 GRIN2A CLIP2 TBX3 ANK2 OLFM2 MAP3K12 APOBEC3A CCN3 FBXO17 F2RL2 SLC9A9 SPN PTHLH CNR1 LRIG3 SIX2 CDHR1 DLGAP2 CALHM5 ABCG2 CR2 FMO2 GNG12 DNAH6 JPH1 P2RX7 GPIHBP1 ADAMTS17 EEIG1 DOK5 ULBP3 CRIP1 PPP3R2 CDS1 SMIM10 EEF2KMT RYR1 RAB6C CHST2 LOXHD1 CBLN2 HOXD1 ARRDC3 PLEKHA6 ADRB2 EPHA2 ARG2 SLC44A4 NFIB NMU FCAR CTTNBP2 CCDC89 DNTT TUBB4A GUCY1A1 MYOM2 KCNK13 TEX11 MGAT5 CX3CR1 MATN2 PCGF2 RALYL HCN4 CALHM6 ALPK2 SOX11 UGT1A6 WNK2 PIK3R3 AFF3 ILDR2 SH3PXD2B ZNF618 PCDHB5 CCL1 ZNF462 GPR55 SORL1 CEP15 PHF21B TMPRSS13 MCTP1 CDHR3 SESN1 MUC16 IL26 GPR132 DRC11 GJA3 ANKRD44 CAMSAP2 MMP16 GYS2 CD8B FAM20A UNC5C FKBP10 C4orf54 WWC1 MCM2 NDST3 TPTE SPATA9 C1QC HOMER3 PFKP NLRP5 ZFP92 PPT2 GDF9 TRPC4 DCAF8L1 LILRB5 FAS FBXL7 H2AZ1 ARHGAP20 RAPGEF1 COL4A5 RTP3 MYADM IL36G SESN3 RETN CLDN23 ELOVL4 CDK5R1 HMCN2 HOXD4 RAB38 CRACD GPC6 CLIC3 PCDH18 PXDN GRIN2D PTPN2 KCNMA1 MAL2 TSPYL5 DEFA3 IGFBP4 FCRL4 C19orf81 CELSR3 GSTT2B KAZN GPR176 ST3GAL1 TDO2 BTN1A1 MCC GIPR UCHL1 PIF1 KEL PAK5 PLA2G15 TIAM2 ROBO1 RASGRF1 SERPINE2 MCM5 SLPI IL12A WDR72 PLEKHG1 LCP1 SGSM1 PTPN1 CD82 SFRP2 CABLES1 CCDC179 ABLIM1 LTK CDC42EP5 LGALS14 EDN1 ALK CCDC86 ACKR4 TBX21 RNPC3 KCNIP2 SEPTIN4 PDZD4 SLC22A23 NKX6-3 TFAP2A SOX9 TUBB2B GPR162 E2F7 SYT3 PBX4 ACSF2 TPTE2 ZIC1 ARRDC2 GALNT13 CLC DYNLRB2 CHN1 NBPF6 CTHRC1 PPP1R27 PPP1R9A FAM86B1 EDNRB PTMS ITGAM GBP1 ZNF300 LDHB IL18RAP FOXD1 GPR153 NPB TCL1A STON2 SCRT1 IL12B SPTAN1 CLCF1 LRRFIP1 SNAI3 TEX13D NEB E2F2 PIM1 C1QB CACNG6 GOLM1 SYT1 SLC2A5 P4HA1 HOXA1 PTPRO ABCA2 CARD10 LPCAT2 COL7A1 CYP2J2 CCDC106 TPST2 TMTC1 RGL3 PCDH7 SMAD1 RBMS1 TNIK LY6G6D SYTL2 KIF3C TRAF5 GABRB1 RRAS2 CRYBG2 MYRIP RASSF5 NAV2 KANK2 SUCNR1 SLC1A7 UBXN10 ZNF367 LHFPL2 MOCOS PFKFB3 CA8 MYRF GRIN3B DDIT3 LRP1B GAPDH IL21R FTH1 TMEM178B P2RX5 PELI2 AIFM3 BAIAP2 CPS1 TANC2 CLDN4 FOXD4L4 GRB14 SPX PTPRZ1 ANKRD13B INHBE H1-0 SHC2 CCL2 H2BC21 EPB41L3 ADD2 RNF128 PBX1 GALNT10 P3H2 HOXA5 GABRA3 PPM1H TOB2 FAP GPX1 CEBPD LAG3 ANGPTL2 PCOLCE2 CFH TIMP2 TMPRSS11E TC2N MPDZ ENC1 BEX1 ST14 APLP1 CDH9 MRC2 TMPRSS15 TMEM145 ADGRL2 B4GALT1 RIN3 MBP LYNX1 TUBB AGMAT LRATD1 IL22 ARHGEF3 NCAN MAN1C1 ASIC1 PCDH1 SLC5A11 HLA-DPA1 LONP1 VMO1 INPP5F SIAE NOTCH1 SRD5A2 SMOX H2BC18 GFPT1 MORC1 RETREG1 CTNNA2 GAS2L1 GRAMD1B CHSY3 FSIP1 GLYATL1 VEPH1 ENDOG WFIKKN1 ELAVL4 LAMC1 PIK3C2B IRS2 HLF PCDHB3 COTL1 KIF7 PID1 GPM6B LYZ ASB13 LTB TMEM47 DGKG PRUNE2 GCNT4 ATG2A ALDH1A2 GNG3 PGA4 GLDN NBEA BIVM CCR3 CYP2R1 FAM53B SGIP1 KCNK5 OR2AG1 RHOBTB1 RTL8B IFI44 ADRB1 FBN1 TMEM176B MYO3A ETS2 ISLR2 CPVL XCR1 FCMR KIAA1217 GBA3 ATF7IP2 PRDM5 ADAMTS19 ZNF846 CLEC2B MAPK15 SCN9A CP SOCS6 UACA CCN4 CD24 SHCBP1 S100A16 BPIFA3 MAF MERTK SVIL NKX3-1 COL18A1 FCER2 CD80 PCDHB6 DNAH14 MARK1 GFRA1 MYO5A WDR38 ADGRL1 CCDC102A RGPD2 GPRC5D PRRG4 MAFA C1orf167 SLC39A10
Column: 41467_2021_25704_MOESM5_ESM.xlsx-Subgroups_vs_ND-id
Caption: Transcriptome profiling identified **3**  Supplementary Data 3

Genes (1662): ARTN ATG9B LTB BEX1 COMMD3 ATP10D KIF5A STC2 WDR38 ANGPTL2 RIN3 CXCL9 STON2 IRF8 ZNF415 PAK5 IQGAP2 SACK1B TMPRSS11E GABRB1 TRIM58 PBX1 SMAD7 MPDZ SLIT2 STEAP1B EMILIN1 JAM2 CRACDL ADM RRM2 TMEM145 ERBB4 GPR146 ARHGAP6 ADAMTS17 CDC42EP5 SERPINE2 TXNDC8 ARC TSPYL5 COL4A5 SLC28A1 CIMIP2A TOB2 CFB RORB ST3GAL1 SLC22A23 ADM5 CDCA5 LMF1 IFITM10 HMGA1 LYNX1 TSPAN33 PACSIN1 ENPP2 ASTL SIT1 FTH1 TUBB APOD HLF GRIK4 RXFP4 SLC35F1 ARK2C ADTRP SLC9A9 TRIM47 C1QA DDIT4L RTTN KCNQ5 DENND6B NTRK2 LY6G6D MEIS1 ARHGEF28 CEACAM4 SUCNR1 SPOCK3 TSHZ3 DUSP4 CTH CD48 ESRRG FAT1 LGALS14 APBA2 MARK1 TYMS SPATA9 WBP11 ARHGEF10L MUC13 TIMD4 APOE IL12B FOXC1 CCL1 WDR72 TANC2 COQ3 KCNK13 S100A9 CHAD MAGEC2 AKT3 TMEM47 PHF21B RBMS1 CLDN3 LCP1 FAM20A CFAP57 NCS1 OGDHL PLS3 EPDR1 ARRDC2 MROH9 ENAH C19orf81 IFI44L CLEC2B SH2D2A ELOVL4 MLLT3 SYCP3 GPR153 MVB12B EPHB2 CDYL2 TGFB2 BBX WNT3A KISS1R CHST7 KCNAB1 SVIL ROBO3 ADD2 S100A16 ZNF367 KAZN CACHD1 RNF207 DHCR7 PCDHA11 EPHA6 AZGP1 GIPC3 LRP1B SLC7A11 TMPRSS15 LMTK1 DNAH14 ESAM MTMR11 MYO7A ADCY1 PRSS21 TMEM37 RGPD2 COL3A1 CD24 PPAN-P2RY11 ZNF423 ADGRA2 TMPRSS13 NT5DC2 ADAM23 CYTH3 SLC49A3 DAB2 BIRC5 GAL3ST3 PAX5 MFGE8 LRRC4C LRIG3 CCDC180 C2CD4A CA1 MORC1 EGR3 PDGFRA MEST GRAMD1B MT1X NPB YAP1 CCR7 CKS2 IGSF11 DIRAS2 IL12A BEND7 VGF NTNG1 TRARG1 HMCN2 SLC6A13 ITPRIPL2 FN1 DLG2 RAG2 MAP3K21 EDNRB KBTBD8 TNFRSF8 STOX2 PCDHA3 CLEC17A CALHM6 SLC39A10 PTH2R ERG CCND2 PCSK1N FGFR3 WNT9A ADGRL3 LRRFIP1 AQP10 TNFSF9 FCMR CLDN23 RPH3A CAPN5 H2AZ1 MAP3K12 DPYD KHDRBS2 TFAP2A CD9 SPACA4 MROH2A ORC1 PLCB4 ENPP3 GAGE2B EPCAM PDIA4 CPA3 HMGB3 COTL1 NEUROD2 WHRN PLA2G15 PARVG ZIC1 ADGRL1 PTMS PRUNE2 KCTD3 P4HA1 SIX2 GALNT17 FHL3 LAMP5 SMOC1 DEGS2 CUX2 PLSCR1 KCTD12 DNER TC2N PFKFB3 ADAMDEC1 GPC6 TYRP1 SUGCT SPX CTTNBP2 ITGB2 ENC1 ZBTB7C HSF2 SULF1 NKX3-1 UCK2 CAMK2N2 HOXD3 PNMA8A MPO SH3GL2 CXXC4 IRS2 PTGDR2 FRMPD4 BATF PRKD1 IL26 PVALB RAB44 XDH WNK2 HS3ST5 CTAG2 FGF18 CD200 ADRB2 LRRC3C METTL27 H4C13 GPR63 HIGD2A SOX8 MEI4 ANG DOK5 MPP2 CCR5 USP54 ANKRD23 SIGLEC1 DENND2B MAPKAPK2 OSBPL3 TKTL1 MAGEL2 OLFML2A MAGI1 ICAM5 CA8 BCL11B LGALS1 ARSI NAXD SHANK3 LPCAT2 SDC2 ABCG2 GLB1L2 CLIP2 CD28 CDT1 TTLL7 DHRS3 IL17D FZD8 AEBP1 GUCY2F PHLPP1 PRKG1 SPEG CDKL2 HOXD1 ZNF682 NRP2 TMEM132E SULF2 KCNMB2 ABHD3 RAP2B SLITRK5 JAKMIP1 TCL1A B3GNT7 HBB DNAAF3 GLP1R ZNF730 RGS16 ZNF503 KLK1 GPR183 LILRA1 NLGN1 STK32B DLGAP2 BCAT1 LMAN1L LNP1 ONECUT2 SEMA3D SEMA3G IGFBP4 LETM1 LIFR PIK3R3 KCNIP2 LOXHD1 PEAR1 GARIN1B SPOPL ALOX15 CSGALNACT2 OR2AG1 CPNE4 CHRFAM7A GPRIN1 MGLL PGR ARPC5L GABRA4 TMEM255A LPAR5 GPATCH11 MIB1 OTOGL HOXA5 SPTLC3 SYNDIG1 KLF14 PCGF2 KCTD1 PRICKLE2 LOC102723996 MCTP1 ATP5F1D KCND2 OSBP2 CTSL CYP2J2 NLRC5 ISL2 RYR1 ITIH6 APOBEC3A GIPC1 THY1 MMP14 HNF4G GALNT10 PLEKHF1 SORCS2 PHACTR3 TMEM178B GIPR RUNDC3B ERVMER34-1 WDFY3 PFKP BAIAP2 GUCY1A1 ARL6IP5 MS4A15 CCND1 ZBED3 MRC2 CAPNS2 APBB2 ATP8A2 RNPC3 HMCN1 IL4 CCL2 C4orf50 PRAME ALOX5AP CD300C GDPD4 KANK2 PTPRT DTNA RFPL4B MEIOSIN HDC RAB6C CORO1C GUCY1A2 ACKR4 PCOLCE2 FOXD1 FEZF2 MLF1 CD68 CDK5R1 MYRFL ZNF467 PRR15 LRRC70 MEGF6 TMEM200A PRSS57 CNR1 GAPDH CD70 UNC5C TPTE2 TCN1 FBXO32 FAM86B1 EYA3 PPP1R9A SLA VNN1 KCNC3 SPATA12 RASSF4 AQP8 NFIA SCN9A GABRB2 CDHR1 MGAT5 ZMYND10 TYMP ISLR2 ANXA2R ARHGAP10 FAM174B HHLA2 ZNF853 PRSS12 ABLIM1 NSD2 CLEC11A DEPDC1B ABCB4 C5orf58 CELSR1 CLYBL AQP9 FRMD4B RHOH DOCK4 BMP4 CHD3 POTEG INPP4B GALNT13 COLEC11 NFIB CD8A MKX GLYATL1 H1-0 TMEM52 IL10 DDI1 SLC26A3 FAM177B ME1 PAX2 HS3ST1 LGMN CSPG5 MBP PTHLH REPIN1 MYO5A WSCD1 ABCC4 FGD4 HIF1A TXN B4GALT1 MCM5 ADGRG3 NEUROG3 NWD2 PIF1 SMAD1 NOVA1 GRIK2 CA3 MCM2 CHSY3 BLVRA XKR3 FOXD4L4 NXN ARL4C SLC7A2 NLRP5 DCBLD1 TBC1D8 LRRC75B C14orf39 CEACAM8 USH2A NT5E ANKRD63 PARD3B ANKRD13B DSG2 TBX21 SGIP1 PLPP1 ITGAM STON1 SUSD4 BTN1A1 KLHL15 TYR PIM1 WLS STMN1 UBASH3B EDN2 MYRIP VAV3 STUM RAI2 TDRD6 CCDC184 MCM4 EPHA10 GLDC RNASE6 AGMAT PBX4 ARHGAP5 POTEF ASGR2 CDH9 RBP1 PLAG1 MMP16 C16orf54 ATP10A SFN CDC25C CLEC2L ABCA13 CARMIL3 GAS2L1 ZBTB16 TTLL10 CD19 FAM43A KNDC1 MROH8 STX11 CCN1 KCNN2 KLHDC8A TUBA1A GPT2 PRDM13 LILRA4 TUBB4A PCDH18 KBTBD11 SLC6A15 SPTB VMP1 ZP1 SIRPD TMEM64 TRIM42 MAPK15 CDCA2 LRRC25 DNAH8 NAP1L3 GYS2 ADRB1 ME3 CBLN2 H2AC6 ECE2 AHCYL1 ASB13 MYBPC2 PCDHB5 SLCO4A1 FBXO10 ZNF462 GRIN2B FBXO17 LAIR1 IGF2BP1 GLIS1 CDHR2 GLIS3 NHERF2 TRPC4 ZBBX STXBP6 BRINP1 BAIAP2L1 SRD5A2 PPP1R14A AIFM3 MGARP PPM1H CTSG PEG3 SPTA1 CFAP99 ANKRD20A1 SHMT1 IFNG DYNLRB2 FGF12 PPP2R2C COL18A1 ACKR3 TGFBR3 P2RY2 DEPP1 CYP1B1 CCDC106 ELOVL6 RPL35 SEMA3B C3AR1 SORT1 CCNA2 HRK TTLL13 LCN2 SLC43A3 RARG DISP3 KCNJ3 CRIP1 PCYOX1L GLUD2 PTPN21 RHBDL3 SYT1 JPH3 OR2T8 CCDC102A SERPINB8 FCER2 AMELX HPCAL4 TUBB2B CPS1 NAV2 EBF1 ADCY10 GNB4 MSH4 CDON SMO FBN1 CHST2 CEBPB MYO3B CEP44 ZMYND15 TAS2R60 TRIB3 NR2F2 PYGO1 ZNF112 NTSR1 EVA1C RIPOR3 BIVM THEMIS2 NCAM1 PTGFRN POTEH SEPTIN4 HMGN5 RTL8B SVEP1 WFIKKN1 CPE MFAP2 GRM3 CATSPER1 SERTAD4 PCDH20 FAM107B RGS6 PCDHB6 H2AC19 ARG2 SYNM FBXL7 LONP1 HPGD NMU PTPRQ DSEL RUSC2 TOX2 RAG1 PYGB SACK1H STIL TNIP2 STAT5B SHROOM4 CAV2 SLC12A7 LONRF3 MNMIP1 SLC16A14 PTPRC FMO2 DRC11 RELL2 TEX11 DNAJC12 MEIS2 ELANE SCRT1 COL2A1 HLA-DQA1 GPRC5D EPPK1 LRG1 FNDC3B ASIC1 RHOBTB1 TSPAN9 SH3PXD2B TBX3 ERICH2 ADAMTS1 MYF6 ROM1 COL7A1 SPACDR SYTL2 FAM53B MUC3A CADPS RNF150 CTHRC1 PRAG1 CELSR3 C1QC RASSF5 GPR132 SPSB1 C1orf167 HADH LPL WARS1 NLRP6 CXADR CXCR3 BST1 CDHR3 PTPN1 IL24 GPR162 MEX3B LOX TP73 P2RY11 USP17L11 TPTE SIGLEC12 ARHGEF3 HRNR SASH1 TENM1 KRT5 BMPR2 MUC12 SLAMF6 ACTN2 KCNH4 SLC35D4 ETS2 ZIC4 AUTS2 IL4R ROR2 ZNF98 RBPMS PLPP4 GLCCI1 ANTXR1 IL36G DIRAS3 SDR42E2 SLC29A2 PADI4 NKAIN1 AHNAK E2F2 GLDN CCDC182 PLEKHA7 MAPK4 PCDH19 SPRED1 FOXA1 RLBP1 TRIM31 SLPI DNTT SORL1 TEX14 VPREB3 NPSR1 GABRA3 SYT3 PCSK1 KCNQ3 ARX AMBP RHCG C1QB EPHA2 ARHGAP40 BEX3 CCDC187 SLC7A8 FERMT1 ENTPD2 ARMH2 CDH1 SLC44A4 CFAP53 KIR2DL4 CYP2E1 SYNGR4 SCN11A DAGLA TRIO EPB41L3 SLC1A3 HOXD8 NXPH3 FAM169A SPRY2 LRP5 SDK1 ALDH1A2 CLIC3 HOXD4 CCL4L2 NECTIN3 DIP2C KCNK5 CLGN P2RX7 MAGEC1 MAL MFHAS1 ANPEP NUAK1 HLA-DPA1 ASB16 IFI44 NRP1 SMCO3 LRIG1 GDPD2 KLF6 METRNL SGMS2 ELAVL4 HEY1 MAFA CR2 INAFM2 CLSTN2 NOTCH1 PCDH1 PREX1 ABHD12 HSPB6 PID1 IL21R TMEM119 SEZ6L2 CALHM5 UBXN10 HEY2 WWC1 OR2W3 LILRB2 HJV DQX1 SEMA5A ATP10B CCNA1 MYOM2 TGM1 MYBPHL RHOU CMTM7 ODC1 SOCS6 FCAR IL1R2 HBA1 NELL2 HASPIN CXCR4 SOX11 GPAT3 TNIK NUDT11 FBXO5 ATRNL1 DCAF8L1 MYO3A LENEP PDCD4 EEIG1 RETN MYRF PDGFD NBPF6 SLC34A1 NUF2 EPOP HMOX1 CLDN4 FSTL5 MERTK XCR1 MAF LYZ DEFA4 HOXC4 PLPP3 TIFAB EVL PLOD2 AZU1 GATA2 EDN1 PRTN3 ZNF296 FGD6 CRACD SWAP70 DCAF4L2 GBA3 FMN1 FAP PCDH7 SYNE2 KCNMA1 DEFA1 ADGRG6 SESN1 HOMER3 SMOX MYADM CDK6 SRRM5 ST6GALNAC5 PLA2G2D SH3BP5 DLX4 KCNH1 DHX9 PALM2AKAP2 VARS1 RRAGD SMIM10 PAX9 H2AC21 H3C8 EFNA5 BTLA HYAL1 CCL25 ATF7IP2 H2AJ EFHD1 INHBA SESN3 ANKRD33B CCDC85B FGF11 F11 ELFN1 ITGB8 PRRX1 POU3F2 TMEM255B TEAD4 RUNX1T1 PLEKHA6 SAPCD2 DMXL2 PPP3R2 PGA4 PTPN2 CTNNA2 THSD7B UST MAL2 CIP2A FAM53A RRAS2 GPR65 LAMC1 SEMA3E COBL SMARCA1 BTBD3 DDC NEBL SLC1A7 LRRN2 PVR AKR1E2 LCP2 SHCBP1 KDM7A SPARCL1 RNASET2 ARID3C EGLN3 GRIN3B PLAC1 RASGEF1C DSE JAM3 P3H3 CACNA2D1 PSD2 TP63 OVOL2 MOXD1 KEL NLGN4Y ADAMTS15 GCNT4 PCSK5 EXOC3L4 PROX1 SNAI3 RFTN1 CHN1 TEAD1 GFRA2 PRRT1 ANKRD31 CCDC179 P2RY1 CD109 ROBO1 ATP13A2 LRP2 LHFPL2 PRKAA2 EPHB6 CDA TMEM176B SNTG2 CCR3 PSD3 ALPK2 LRRC18 GDF7 CAMSAP2 CFH ATG2A SMIM3 C2CD4B FOXF2 PLEKHG1 CFI CRYBB1 MCC TLR4 GNG3 NALF2 RHPN1 TDO2 CAPN14 C4orf54 CCDC68 SIPA1L2 WNK3 FABP5 THSD1 CD3E ADAM8 GNA14 HSH2D CDCA4 DPEP1 FAT4 TMEM52B DOCK1 CARD10 BEND4 ZNF534 TIAM2 KIF2C LRRC71 CTLA4 MS4A4A RNF128 PCDHB7 FCRLB SCD RGPD3 CADM2 GRB14 EEF2KMT LTK FMNL3 PPP4R4 C1orf198 ANGPT1 LSAMP MAGEA9B ZNF300 CAMK2B PPP1R27 ZNF846 QPCT TESC PDZD4 HK2 KIF3C ALK RIPOR2 TBC1D2B TNFSF12 DYNLT4 HIP1 SNX7 CD69 GYG1 CRIM1 ITPKA MAP1B TPST2 DNAH5 GDF9 ADAMTS3 LRP12 SGSM1 PELI2 EPHA5 CDCA8 GADD45A C2CD4C SPTAN1 RLN1 EMP1 CD79A RETREG1 CD80 MAGI2 CDC42BPA PELO GPIHBP1 SESN2 HOXB3 RTL6 STMN3 ABCA2 ZNF516 PBXIP1 RTP3 RIMS2 FCN1 PTPRR CRYBG2 CCDC85A FZD4 H2BC21 FCRL4 SLC5A10 TRIP13 UCHL1 GNG12 SHC2 UGT1A6 PARP15 STPG3 PTPRZ1 ZNF618 MACIR ICAM4 GSTT2B ZNF30 IGSF9B SCUBE1 SLC2A3 OBSL1 GPR55 SFRP2 ADGRL2 TMEM151A PTPRO LDLR MUC16 MRGPRF PLXNB1 PLAAT1 BPIFA3 HGF HOXC10 KIF26A CCR1 MS4A3 KIAA1614 RAB19 KCTD8 KREMEN2 RAPH1 SLC10A5 HCN4 BHLHE22 H2AC20 ADGRV1 PRRG4 SHROOM3 IL22 TRERF1 SLC4A3 GOLGA8S H2AC25 HJURP GPR25 RAPGEF1 CLIC6 MYBL1 TMEM200C GRIN2A CCN4 ULBP3 RAI14 DDX53 IRAK3 CD8B LDHB TIMP4 SLC5A9 C5orf47 NRG3 GFPT1 PTPRK FAM167B GPX1 LPAR1 GAS7 PLA2G2C GOLM1 GRAPL SLC22A3 CDK20 LILRB5 CEACAM6 RIMS3 ATP8B4 TNFRSF19 MAN2A1 CRISP3 SOX9 EDA PIK3R5 DNAH6 TRAF5 ASXL3 GFRA1 ACSF2 CYTL1 NPIPB15 FKBP10 ZFP92 GAS1 DEFA3 PPARGC1A PKHD1 SPON2 S100A12 EXO1 PDGFC PTN DDIT3 PRDM5 PIK3C2B FBLL1 TFEB PTAFR NBPF4 INHBC AHNAK2 NEUROG2 LOC124904542 ACE PPM1E IQSEC3 FRMPD2 CNTNAP5 ZBP1 SAMD1 NRG2 HBG2 CNTN5 RGL3 LRATD1 H4C15 B4GALT6 CD4 OVCH1 RUNX2 PBK TSPAN7 GRM5 VEPH1 CDH13 CLEC4D COL21A1 TMEM156 HOXA1 BPI PLEC ABCC1 DEK PRG3 NCAN MATN2 IGFBP3 GPR176 TMTC1 BCHE GNG2 JHY CEP15 GPC1 SYPL2 TMOD1 UBA52 HES1 DKK1 MAP1A SERPINI1 OTX2 RYR2 NBPF14 TENT5B ANK2 NEB PMP22 SGCB HPCAL1 TREM2 VSTM4 PEAK1 MEGF10 PNMA6A LAG3 CCDC86 SH3BP4 TNFSF8 PPT2 SH3RF3 MOCOS FGF9 BDH2 ZNF723 ARNT2 ADAMTS19 KIAA1217 CP CYB561D2 MSLN PLK4 GDPD3 ABCB1 PXDN EFEMP1 PHACTR1 ST14 ULBP1 NDST3 MLIP ANKRD44 CD200R1 STARD8 GCNT1 TMCC2 BEST1 KCNK12 SIRPB1 RSPO1 LOC101059915 UACA LAIR2 GNAQ KIF7 CIB3 TTBK1 HLA-DQB1 GHSR BACE2 RIMBP2 MYOCD GJA3 CABLES1 TIMM13 GPR101 JPH1 CRYBG1 FCER1A TWIST1 DPYSL3 NR2F1 CEBPD ENO2 SCGB1C1 BTBD19 CREG1 DSP RGL1 VMO1 ENG SCTR FOXB1 EIF5A2 MYO10 TRPV3 NKX6-3 FSIP1 DUX4 ADRA2A CNTNAP2 SLC8A3 MPP3 PLXDC2 DAB2IP INPP5F KCNS3 DGKG ANXA3 ELOVL7 HHAT NKX3-2 SCML2 PPP1R21 GBP1 SMARCA2 FOXI1 PRRT1B OCRL CSF2RB PMAIP1 AHR APLP1 BAIAP3 SPAG4 CYP26B1 CD1D ADAMTSL2 HAVCR2 RIMKLB EEIG2 SLC5A11 ZNF469 DPF3 SLC17A8 ADAMTSL1 C21orf91 ARRDC3 FAM171B ATP9A CLIP4 ANKRD39 TSPAN2 CPVL CBX4 GPAT2 USP43 CLCF1 CDH23 RPRM CLTCL1 MAML3 DLX6 CCDC89 NRIP1 TEX13D CLC TIGD2 CST6 MT1F CST3 SHANK2 IL18RAP GNAI1 BAMBI ZNF229 GPM6B SMIM10L2B CX3CR1 EDA2R TLN2 RASGRF1 TCTA P2RX5 ZNF521 MAN1C1 ILDR2 ADRA1D CATSPERZ SHTN1 SPECC1 SIAE ARHGAP20 NECTIN2 CNBD1 RALYL NBEA CDH2 CDS1 SLC2A5 RPS19 H2BC18 HBEGF MYO1F PCDHB3 STK32A SLC2A7 PLSCR4 CD22 SYK SULT1A4 SMAD3 PCDHAC1 PLCZ1 CD93 INHBE TLDC2 TBC1D16 GUCA1C P3H2 HBA2 DPEP3 F2RL2 AFF3 A4GALT TBX15 CACNG6 RAPGEF2 BNIP5 TEK DMRTC1B OLFM2 SPRY4 CD82 WFIKKN2 FAS ADAMTS10 CGN CCNE1 SPN CYP2R1 HOXB7 BNIPL ENDOG E2F7 GPC5 LY86 TEX29 SMIM23 RAB38 TIMP2 AIG1 EPHA3 FAM171A1 GRIN2D LILRB4
Column: 41467_2021_25704_MOESM5_ESM.xlsx-Subgroups_vs_ND-SYMBOL
Caption: Transcriptome profiling identified **3**  Supplementary Data 3

Paper: PMC8440555 (part 1 of 3)
